Paper: PMC4590829
Gene lists read by software from the paper's tables and supplementary files (Rummagene). Names were converted to human gene symbols, whatever the organism studied; row order is not kept.

Column: JPHAR2014-904036.nxml--Polymer_grade
Caption: stirring. This evaporation rate was maintained by stirring at 1000 rpm and 25°C temperature. **Table 1**  Batch yield, entrapment efficiency, drug content, and size of prepared microparticlesEC 300F2F3F4RS 100F6F7F8RL 100F10F11F12
Genes (8): ATP5PF F10 F11 F12 F2 F3 F7 F8
